Source: Rummagene, which extracts columns of genes from supplementary tables. Genes are given as human symbols even where the study used another organism, and not in the table's order.

Genes (5): SLC11A2, IREB2, TFRC, FTH1, MYC
Column: 41598_2021_93155_MOESM1_ESM.docx-0-Unnamed_0; 41598_2021_93155_MOESM1_ESM.docx-2-Unnamed_0
Caption: were compared for all RT-PCR and immunohistochemistry outcomes and across treatment groups (Supplementary Tables **S1**)  Supplementary Information

Genes (6): TFRC, FTH1, SLC11A2, GAPDH, MYC, IREB2
Column: 41598_2021_93155_MOESM1_ESM.docx-5-Gene_name
Caption: were compared for all RT-PCR and immunohistochemistry outcomes and across treatment groups (Supplementary Tables **S1**)  Supplementary Information

Paper: PMC8249613
